Paper: PMC126236
Source: Rummagene, which extracts columns of genes from supplementary tables. Genes are given as human symbols even where the study used another organism, and not in the table's order.

Column: gb-2002-3-8-research0042.nxml--Gene_symbol
Caption: The remaining 8**3**  Known genes differentially expressed in ceramide-dependent apoptosis with no identified direct interaction with the ceramide-dependent apoptosis processSLC6A1GPM6AKIAA0786SMP1CBARA1MTMR2SLC4A4PIGNPPAP2BRANHERC1RGS14GABRB3LOC56990GLIS2TBPL1BAZ2BFOSBFOXM1HNRPCPUM2NR2C2EIF2C1TFCP2EEF1GGTF2IP1RPL32VAPBTMOD3G9AANKRD6KNSL4LMNB1AIB3SDC2SLC7A11MAP1BSV2KIF3CKNS2SLC6A8, DXS1357EFKBP1AIRC1RCD-8C3TRA1FKBP9S1PAMTGOT2ICMTHRMT1L1USP11ME3ADH5CD36L1ALDOCSCNIASYT13MANBALMSL3L1ERPROT213-21CAPZAHSA243396APMCF1RNF3DOCK3PHYHIPSCRG1MESTHRBE46LLASP1ANKLOC51161EHD3HN1NOE1CA10VSNL1CSPG3
Genes (70): ADH5, AGFG1, AGO1, ALDOC, AMT, ANKRD6, ATXN10, BAZ2B, C3, CA10, CD300A, CHERP, DOCK3, EDC4, EEF1G, EHD3, EHMT2, FKBP1A, FKBP9, FOSB, FOXM1, GABRB3, GLIS2, GOT2, GPM6A, HERC1, HNRNPC, ICMT, JPT1, KIF22, KIF3C, KLC1, LASP1, LMNB1, MANBAL, MAP1B, MBTPS1, ME3, MEST, MICU1, MSL3, MTMR2, NCAN, NCOA6, NR2C2, OLFM1, PHYHIP, PIGN, PLPP3, PRMT2, PUM2, RAN, RGS14, RPL32, SCARB1, SCN3B, SCRG1, SDC2, SLC4A4, SLC6A1, SLC7A11, SRPRB, SV2A, SYT13, TBPL1, TFCP2, TMOD3, USP11, VAPB, VSNL1
